Paper: PMC4568313
Source: Rummagene, which extracts columns of genes from supplementary tables. Genes are given as human symbols even where the study used another organism, and not in the table's order.

Column: v1.xml-Table_3-Gene
Genes (22): ATG16L1 ORMDL3 MST1 PTPN2 EMSY MUC19 IL23R NKX2-3 CCR6 IRGM TNFSF15 CDKAL1 LRRK2 ITLN1 PTGER4 IL12B ICOSLG PTPN22 ZNF365 NOD2 STAT3 JAK2
